Paper: PMC4283159
Gene lists read by software from the paper's tables and supplementary files (Rummagene). Names were converted to human gene symbols, whatever the organism studied; row order is not kept.

Column: ajas-28-2-158-supplementary.pdf-5-MPZ
Caption: Ltd., (Dalian, Liaoning, China). Live animal performance and carcass traits (69 animals) were collected (**Supplementary Table 1a**)
Genes (17): ACTA2, ACTB, C2, CASQ2, CNN1, HP, KCNAB1, KLK10, KLK7, MS4A8, MYL6B, PLEK, PRX, PTGDS, SFRP4, SNCA, TNC

Column: ajas-28-2-158-supplementary.pdf-6-BT_102070
Caption: Ltd., (Dalian, Liaoning, China). Live animal performance and carcass traits (69 animals) were collected (**Supplementary Table 1a**)
Genes (22): ANG, APOM, CADM4, CD3E, FBP1, FCN2, FGFR4, FHL5, GFAP, GREB1, HEY2, IMPA2, IRF2BPL, KERA, L1CAM, NKG7, PCP4L1, SBK1, SCG5, SYT15, TGFB3, TMEM35A

Column: ajas-28-2-158-supplementary.pdf-7-BT_37989
Caption: Ltd., (Dalian, Liaoning, China). Live animal performance and carcass traits (69 animals) were collected (**Supplementary Table 1a**)
Genes (21): AMIGO2, CBLN4, CDH19, CFB, CLEC4G, COL4A6, DSTN, FKBP11, GNAT1, METRNL, MYL9, NR2F1, PLP1, PLPP2, RGS2, SELP, SLC25A25, SLC2A1, TRD, USP35, VSIG4

Column: ajas-28-2-158-supplementary.pdf-8-CD48
Caption: Ltd., (Dalian, Liaoning, China). Live animal performance and carcass traits (69 animals) were collected (**Supplementary Table 1a**)
Genes (21): APOL3, AQP3, ASGR1, BEX3, CCDC8, CEP78, CH25H, CISH, CRABP2, CSRP2, CTNNAL1, FLNA, FOXC2, GEM, ISOC2, NR4A3, RGS10, SASH3, SPN, TGM1, TUBB2B

Column: ajas-28-2-158-supplementary.pdf-9-GFRA3
Caption: Ltd., (Dalian, Liaoning, China). Live animal performance and carcass traits (69 animals) were collected (**Supplementary Table 1a**)
Genes (24): ACHE, ACTC1, APOA1, CADM3, CD52, FANCL, FZD2, GSR, ITGBL1, MMP19, NPTX1, NTN1, PON1, S100A2, SH3BP1, SOCS2, SPP1, SQLE, SYBU, TAGLN, TMEM176B, TRAM2, WNT2B, ZNF750

Column: ajas-28-2-158-supplementary.pdf-10-CRIP1
Caption: Ltd., (Dalian, Liaoning, China). Live animal performance and carcass traits (69 animals) were collected (**Supplementary Table 1a**)
Genes (18): ARMCX3, CPE, CSRP1, CYB5D2, DNAJB1, DRP2, F3, FCGR3A, FEZ1, FXYD5, G0S2, ITGB4, LMTK1, OSR2, RAMP3, RARRES1, SRPX, ZAP70

Column: ajas-28-2-158-supplementary.pdf-11-CDH3
Caption: Ltd., (Dalian, Liaoning, China). Live animal performance and carcass traits (69 animals) were collected (**Supplementary Table 1a**)
Genes (20): C1R, CCDC28B, CDCA7, CNN2, COL4A5, CPXM1, ECRG4, ETV4, GAS1, HSPA1A, LUM, MSR1, NDRG4, NPHP1, NTN4, PON3, RDH13, SYT4, TFAP4, TGFB1I1

Column: ajas-28-2-158-supplementary.pdf-12-NOV
Caption: Ltd., (Dalian, Liaoning, China). Live animal performance and carcass traits (69 animals) were collected (**Supplementary Table 1a**)
Genes (21): APOE, BDH1, BGN, C1S, CDH11, CSRP3, DUSP23, FIBIN, GATM, IGFBP6, ITGA8, NOS3, RGS16, SCD5, SFRP2, SLC1A3, SLIT3, TMEM184A, TSPAN6, TUBB, XDH

Column: ajas-28-2-158-supplementary.pdf-13-KCNMB1
Caption: Ltd., (Dalian, Liaoning, China). Live animal performance and carcass traits (69 animals) were collected (**Supplementary Table 1a**)
Genes (22): ANGPTL1, C1QC, CD44, COL1A2, DKK3, DPYSL3, GDF11, ID1, IFITM2, MAMSTR, MBP, PTMA, PTPN6, PTPRC, RAB7B, RARRES2, RCN3, RRAS, SELENBP1, SNX7, TMC6, YBX2

Column: ajas-28-2-158-supplementary.pdf-14-C1QA
Caption: Ltd., (Dalian, Liaoning, China). Live animal performance and carcass traits (69 animals) were collected (**Supplementary Table 1a**)
Genes (20): ABLIM3, ARL4A, CAVIN3, COL16A1, COL1A1, CR2, DIXDC1, FGL1, GATA2, LMOD1, MAPK12, PALM, PI16, POLR2I, RAB3IL1, REM1, STK10, THBD, TST, ZNF784

Column: ajas-28-2-158-supplementary.pdf-15-GLIPR2
Caption: Ltd., (Dalian, Liaoning, China). Live animal performance and carcass traits (69 animals) were collected (**Supplementary Table 1a**)
Genes (21): ACOT7, ADA, AFAP1L1, AQP4, C1QB, CDKN1C, CLIC1, CLIC2, MRPS6, MYOG, PLVAP, POLB, PTMS, RAPSN, RNASE4, RPL26, RPL38, THY1, TUBA1B, UBE2E1, VWF

Column: ajas-28-2-158-supplementary.pdf-16-SIAT6
Caption: Ltd., (Dalian, Liaoning, China). Live animal performance and carcass traits (69 animals) were collected (**Supplementary Table 1a**)
Genes (22): COL14A1, FABP5, HK2, ID3, LHPP, LIMK1, LSP1, MAFA, MGP, NES, PTP4A3, RPL3, RPL37, RPS15A, RPS19, S100A4, SIRPA, STMN1, TFPI2, THOC5, TPM4, ZNF628

Column: ajas-28-2-158-supplementary.pdf-17-BT_20245
Caption: Ltd., (Dalian, Liaoning, China). Live animal performance and carcass traits (69 animals) were collected (**Supplementary Table 1a**)
Genes (15): ASIC5, CLCN4, CRYL1, GFUS, KLF9, KMT2A, LCN1, MYNN, PI3, PTMA, RPL15, RPL17, RPL23A, RPS21, TUBA8

Column: ajas-28-2-158-supplementary.pdf-18-ATPAF1
Caption: Ltd., (Dalian, Liaoning, China). Live animal performance and carcass traits (69 animals) were collected (**Supplementary Table 1a**)
Genes (25): ACSS2, ARHGEF37, CD58, EIF4EBP2, EMP2, FKBP3, IDE, KDM7A, L2HGDH, LGALS3BP, LGR4, MACO1, MEF2D, MORC3, PLCL1, PPFIBP2, PROCR, RAI14, RIF1, RMND5A, SAR1B, SLC31A1, UBE2H, ULK1, ZYG11B

Column: ajas-28-2-158-supplementary.pdf-19-PELO
Caption: Ltd., (Dalian, Liaoning, China). Live animal performance and carcass traits (69 animals) were collected (**Supplementary Table 1a**)
Genes (20): ADAM9, ARHGAP5, BDP1, CEP97, CPNE8, CPT2, FAABTP, IRAK2, MAFF, MLXIP, MXD1, OGT, PATJ, PPARGC1A, PRSS23, RNPC3, RREB1, TMEM245, VNN1, ZNF280D

Column: ajas-28-2-158-supplementary.pdf-20-NHLRC2
Caption: Ltd., (Dalian, Liaoning, China). Live animal performance and carcass traits (69 animals) were collected (**Supplementary Table 1a**)
Genes (23): ABLIM1, CCNC, CRY2, ENPP4, FAM53C, FNIP1, FOXO1, HMBOX1, KLF4, LIMCH1, MOSPD1, MPDZ, NOCT, NOS1, PLA2R1, PPP1R9A, RET, RNF103, SAMD11, SLC27A1, ST3GAL6, TMEM140, USP54

Column: ajas-28-2-158-supplementary.pdf-21-THBS4
Caption: Ltd., (Dalian, Liaoning, China). Live animal performance and carcass traits (69 animals) were collected (**Supplementary Table 1a**)
Genes (23): AGRN, ASB15, CBR3, CRISPLD2, CSF1, ETNPPL, FBXO30, G3BP2, HDAC4, KDM3A, NEDD4, NEU3, PCK1, PRKAG2, RCAN1, RHOBTB3, RSBN1, SETD7, SLC7A4, TAMALIN, USP42, ZBTB5, ZNF24

Column: ajas-28-2-158-supplementary.pdf-22-DLL4
Caption: Ltd., (Dalian, Liaoning, China). Live animal performance and carcass traits (69 animals) were collected (**Supplementary Table 1a**)
Genes (19): ATF7, CASD1, CKMT2, CRYBG3, CYTH1, DNAJB4, EEF2K, HCFC1, HMOX2, KLHL15, LIFR, NUFIP2, P2RX5, RAPGEF2, SERTAD1, SIRT1, SLC43A2, TACC1, TECRL

Column: ajas-28-2-158-supplementary.pdf-23-NEK7
Caption: Ltd., (Dalian, Liaoning, China). Live animal performance and carcass traits (69 animals) were collected (**Supplementary Table 1a**)
Genes (20): ALAS1, APOLD1, ATP2B2, BTG1, EGLN3, EPAS1, FBXO32, FBXO40, HMOX1, JUN, KIF22, MX1, NOTCH4, PANK1, PFKFB2, SERAC1, SETBP1, SPOPL, ZFP36, ZNF507

Column: ajas-28-2-158-supplementary.pdf-24-MYC
Caption: Ltd., (Dalian, Liaoning, China). Live animal performance and carcass traits (69 animals) were collected (**Supplementary Table 1a**)
Genes (19): ABHD4, ASB5, ASS1, CACNA2D3, CTXN3, DKK1, FRZB, GLCE, HDAC9, HPCAL4, ITGB6, LPIN1, MAST4, NFAT5, RPS6KA3, SLC27A6, STC1, UCP3, VCPIP1

Column: ajas-28-2-158-supplementary.pdf-25-CORO2B
Caption: Ltd., (Dalian, Liaoning, China). Live animal performance and carcass traits (69 animals) were collected (**Supplementary Table 1a**)
Genes (23): ABHD5, ACOT2, ADAMTS15, AFF4, AKAP6, ANKRD33B, ATOSA, FAM13A, FOS, FSD1L, HBEGF, LNX1, MED13, MYF6, NT5DC3, PCDH12, PFKFB3, PHACTR2, PPP4R3A, PPTC7, SDC4, SERINC5, ZNF462

Column: ajas-28-2-158-supplementary.pdf-26-BT_87502
Caption: Ltd., (Dalian, Liaoning, China). Live animal performance and carcass traits (69 animals) were collected (**Supplementary Table 1a**)
Genes (16): ADGRB1, CIB2, EGFR, ERN1, FOSB, H1-2, OSGIN1, PHF13, PIK3C2A, PLAGL2, PPARGC1B, SCD, STMN2, THRSP, TIPARP, USP2

Column: ajas-28-2-158-supplementary.pdf-27-SLC6A16
Caption: Ltd., (Dalian, Liaoning, China). Live animal performance and carcass traits (69 animals) were collected (**Supplementary Table 1a**)
Genes (20): ADRA1D, ADRB2, CAMTA1, DDX3Y, EGR1, ESRRG, FBLN7, GSTA1, MT1A, PAK6, PGM2L1, PTPN3, SLC16A6, SLC3A2, SORBS1, SYNJ2, TFRC, VTI1A, XYLT1, ZCCHC12

Column: ajas-28-2-158-supplementary.pdf-28-IER5
Caption: Ltd., (Dalian, Liaoning, China). Live animal performance and carcass traits (69 animals) were collected (**Supplementary Table 1a**)
Genes (18): ADAMTS16, ARID5B, ARRDC2, ATP6V1G2, CACNA2D2, DACT2, H2AC1, IFITM10, LRRN1, MYL3, NUDT4, PER2, SLC30A3, SNAI3, SNED1, TF, TPPP2, XIRP1

Column: ajas-28-2-158-supplementary.pdf-29-ABRA
Caption: Ltd., (Dalian, Liaoning, China). Live animal performance and carcass traits (69 animals) were collected (**Supplementary Table 1a**)
Genes (17): ARMC2, CHRDL2, COL22A1, CYFIP2, CYP1A1, GADD45G, GLB1L2, H2BC21, HBB, MID1IP1, MYO1A, OR51D1, OTUD1, RETREG1, RRAD, TRIM63, ULBP3
